Paper: PMC7862594
Source: Rummagene, which extracts columns of genes from supplementary tables. Genes are given as human symbols even where the study used another organism, and not in the table's order.

Column: 42003_2020_1624_MOESM4_ESM.xlsx-Sample_sizes-Generation
Caption: represent 95% confidence intervals. Sample sizes for imaging experiments are listed in Supplementary Data **1**  Supplementary Data 1
Genes (5): ATP5PF, F2, F3, F5, F7
